Paper: PMC5249244
Gene lists read by software from the paper's tables and supplementary files (Rummagene). Names were converted to human gene symbols, whatever the organism studied; row order is not kept.

Column: pone.0170532.s001.xlsx-Sheet1-Gene_name
Caption: from a cDNA dilution series. Primer sequences and amplification efficiencies can be found in **S1 Table**  Primer information and amplification efficiencies for qPCR analyses.(XLSX)  Click here for additional data file
Genes (6): RSAD2 GLTP PLA2G1B FMO1 TIPRL DNAI1
